Source: Rummagene, which extracts columns of genes from supplementary tables. Genes are given as human symbols even where the study used another organism, and not in the table's order.

Genes (626): CLDN7, FTCD, POLR1C, AMT, ATP5MC3, MAD2L1, PRCP, PABPC4, BLOC1S2, FOXO3, COL11A2, CLPP, AAMP, CDS2, DPP3, PAPSS2, HNF4G, REEP2, CYP11B2, TNMD, RBM41, SLC38A2, CARS1, ANXA2, NIPA1, NANS, COQ4, FOSL2, ZNRF1, SUCLA2, SLC13A2, ATP6V1C1, DHCR24, AGT, S1PR1, MAF1, ZRANB2, GPATCH11, HSD17B14, ATP6V0C, BCAS2, SMURF1, NDUFAF2, G6PC3, PYGB, FTH1, ARL2BP, TACC3, EIF6, UCP2, PSEN1, SYCP1, RGCC, FPGS, MEIG1, SELP, HEXA, PSMA8, DHDH, SNX9, GSTO1, PSMB1, DHTKD1, GTF2H4, TMEM150B, HPX, MKLN1, SS18, RWDD4, ARGLU1, MKNK2, BABAM2, ADH5, HSD3B7, IFT27, CD82, GLDC, HEXIM1, PTP4A1, SYNJ2BP, IMPACT, PCK2, RPS2, ACAA2, TIMM29, GYG1, UPP2, CLPX, NIPA2, RPP25L, ATP1A1, PVALB, TBC1D5, NGRN, ERGIC2, EPHX1, HADH, PAXIP1, ESCO2, GLS2, ORC3, DDC, HSPA9, AGMAT, CLDN4, ALDOC, RPL18, TPST1, EIF3H, N4BP2, GNG12, COTL1, CAT, LGALSL, ADHFE1, SLC67A1, HSD11B2, CD9, MAK, OSTC, ARHGAP5, DRG2, FAM32A, SLC39A9, P4HA2, CALR, ARRDC3, DAZL, PITHD1, HSD17B8, CCT2, SLC35H1, MCL1, GPX8, SYCP3, CNDP2, SQSTM1, PLA2G12A, SLC26A5, H2AX, SF3A1, SEC11A, HSPA8, AGXT, RAB11B, GCG, PPP6C, MCTS1, ISOC2, MCRS1, EIF1AX, PTMA, UBQLN4, MYL9, AQP3, FZR1, MSMO1, PTER, CTRB2, COPA, NDUFAF3, DPM3, UCP3, CELA2A, C6orf58, EFHC2, TMEM33, TM6SF1, PDLIM1, EMC6, HIKESHI, MRPL24, RABAC1, ARIH1, FCF1, CARD9, ATP5MG, SLC45A3, VCAM1, TDO2, ALG5, GAMT, CLDN1, NR1D1, ILDR1, PCK1, GHITM, SCFD1, MCM2, WDR45B, SSR1, CSNK2B, LAP3, RND2, PSMD7, EPHX2, PRDX2, RAB20, ID1, EXOSC3, RPL26, RAP1B, PFKFB3, SIN3B, VIL1, CDH17, CFAP299, PGAM1, ZCCHC17, USP39, EPS8, HLF, NSA2, PPP1R13L, ACAT2, PDCD11, BSDC1, CDC37, DUSP23, AGPS, CELA1, SDC4, COPZ2, COG2, EEPD1, DNAL1, HTATIP2, PTGES2, SLC9A3, C9orf85, CIB1, TEKT1, CPN1, EEF2K, JUN, WSB1, NME1, EIF2B5, MRPL13, PWP1, MRPL45, UQCRC1, TNIP1, MST1, HORMAD1, HACD2, MRPS34, CFAP263, POP5, ACTG2, PRPSAP2, SLC25A5, DCAF11, ZDHHC3, APOA1, TPK1, WAS, SLC5A1, TSN, LPGAT1, GCA, TUFT1, FKBP4, CYP7A1, PER1, EIF3CL, CD63, TAMALIN, NT5DC2, C8G, PSMC2, EHHADH, SPAG7, PPCS, ETNPPL, HLX, WDR77, NR2F2, NUDT2, MCCC2, KIFAP3, MDH1, DDRGK1, PON2, EIF3M, RBM34, DNAAF4, LRRC23, RACK1, OPA3, GNPTG, PFKFB4, NFIA, MOSPD2, PHYKPL, SURF1, DUS3L, NDUFA7, SAMM50, MYL6, ESD, TMEM37, TOMM20, SULT6B1, DAP3, EEF1A1, ACO2, NIPAL4, RCHY1, RPL17, AKTIP, ECHDC2, GTPBP1, DIP2B, FADS2, CETP, WDR5, SIK3, HERPUD1, XPNPEP1, EIF3E, YPEL4, CLK2, TAX1BP1, NOP53, PSMA3, PSMD3, ABCC4, SLC16A9, MPC2, EMC9, AGK, ACP6, HSF2, RYK, FKBP2, NME2, SLC40A1, GTPBP4, ARCN1, TIAL1, C1QC, SERPINE1, FAM204A, FAM13A, PIGB, HSD17B3, PHOSPHO2, SST, CLGN, MTPN, GDPD1, ALDH2, KRAS, SLC22A2, TAF5, MOGS, GPATCH3, ITIH4, PTRHD1, CDO1, ENO1, UBE2L3, DUSP6, RAB1B, SLC43A3, PSMA6, CMTR1, EBNA1BP2, DCTD, CARHSP1, GJB6, FOXM1, ATXN3, EGFR, BTG1, SCP2, PRKAB1, MICU2, FOLR1, RSL24D1, GADD45G, NR1H4, ATP6V1H, SLC37A4, BLMH, PPP4C, PSMD4, CUL3, IDH1, C1GALT1C1, PPDPF, FABP2, TNR, TADA3, AKR1A1, TPCN2, MRPL11, SCG5, CSTF1, ALDOB, CCDC28A, MRPL48, RPL10A, EIF1AD, PABPC1, CFAP20, CSTF2, PDIA4, METAP1, UBE2W, RBP2, HPRT1, ISOC1, KHDC4, RPA1, CIAPIN1, CHFR, PFDN2, ST7, SFRP5, LPAR2, TGFBI, CAV2, PAH, GUK1, RAB1A, PNO1, PSMB7, ARL4D, F9, CAPRIN1, UBC, PLEKHA1, DLST, COX6A1, MRPL4, PROX1, COPS5, TUSC3, TIGAR, PNKP, HPF1, SRSF1, LRRC17, ACTG1, CPB1, UGGT2, PAX9, SLC15A2, ACTR1B, RPS21, MRPS18A, YARS1, SLC7A2, PGM3, PDIA6, STARD10, HERC1, TF, CYP51A1, ZFP36L1, ZNF276, NAXD, SUDS3, KLF11, PLAAT4, FKBP5, FOXRED1, RTRAF, SAXO2, SLC13A1, ALLC, ERH, NR1D2, GFER, FDPS, DNASE1, MFSD2A, SMAP1, CBR1, TOB1, PITRM1, PDRG1, DGAT1, UBE2J1, RPL13, CRAT, GINM1, SNAP25, BNIP3L, HECTD1, RPS26, AHCY, SLC25A34, PSMB4, IDE, DDX39A, RPL23A, MAP1LC3B, TMEM161B, PSMB2, RBKS, TUT1, KRT8, ALYREF, SGK1, PPAT, CCT8, DENND2D, MGST3, HEBP2, ENPP1, ACAT1, RPN2, BBS5, RRS1, RAD1, CTSV, CFB, CFL2, ARF4, TFPI, ELOA, ACSL5, HGD, EIF3K, CD74, SQOR, ALAS1, RAB6A, PXK, PDF, OLA1, ZC3HC1, PPP5C, SELENOP, STK17A, TRAPPC1, ABHD4, CLDN9, SEC22B, TAT, CYP46A1, AP1S3, GSR, SLC25A12, PTGER2, CPA1, COMMD7, HAL, METAP1D, NDUFS4, SELENOK, ABCD3, EXOC1, CRYZL1, ARL5C, SSBP3, TACO1, SH3BGRL2, ZNF395, ACOT9, RPL5, GATM, LXN, GSTM3, AK1, FBXW4, ATG4B, BRD9, MMP2, SCAMP3, CTPS1, BTG2, CPA2, MRPL57, PRMT5, RAD18, SNX5, TBCA, AGPAT3, MRPL30, PGRMC1, VPS28, PELO, OLFML3, UBE3C, MAOB, NDUFS8, GAS6, PDILT, ERCC8, TMED7, MLF2, SDCBP, MEPCE, FNTB, RABL3, DCXR, DDOST, POMP, FGF17, ING4, PGAM2, VCP, NR2F6, HAX1, PDS5A, WASL, PKM, GADD45A, MCFD2, SDF2L1, WWOX, COX7A2L, COPB1, DHRS13, BLVRB, RAC1, AGTR2, SPDL1, PAPOLG, PHTF1, NUCB1, HYI
Column: pone.0068737.s002.xlsx-Sheet1-Unnamed_4
Caption: differentially expressed genes, including 750 up-regulated genes and 694 down-regulated genes by arsenic treatment (**Table S1**)  1,444 differentially expressed genes by arsenic treatment (Fold change >2, TPM>10). (XLSX)  Click here for additional data file

Genes (83): RAB11B, DENND2D, PDS5A, FMO5, S1PR1, CDK16, MDM2, EGFR, JUNB, GADD45A, ACTR1B, F9, RPN2, RRBP1, PABPC1, CLPX, KLF11, GAMT, BZW1, JUN, HSPA8, LUC7L2, SELP, AQP3, TOMM20, COX6B1, NR1D2, FTH1, ANPEP, APOB, GSTO1, IDE, HSD11B2, TGFBI, SS18, ARRDC3, RAC1, OGA, TALDO1, CDC25B, RAB6A, SLK, SLC12A6, GADD45G, PSMC2, SRSF1, HSPA9, ITPRID2, MAFB, SDC4, GSR, ALDH2, SULT1A1, EEF1A1, GOLT1B, SSR1, VCAM1, PSMB1, ID1, CFL2, ALAS2, IGFBP2, PDIA4, ERCC8, PIK3R1, ARGLU1, ALAS1, FLNB, DIO2, HMOX1, DDOST, LPGAT1, IGF1, ERGIC2, UBE2W, NFIA, PLAAT4, RAB1A, YARS1, FNIP1, PLEKHA1, KRT8, LDHB
Column: pone.0068737.s003.xls-Sheet1-Unnamed_1
Caption: and differentially expressed gene set from the current study showed 84 common arsenic-responsive genes (**Table S2**)  84 arsenic-responsive genes common to this study and to CTD. (XLS)  Click here for additional data file

Paper: PMC3726666
